Source: Rummagene, which extracts columns of genes from supplementary tables. Genes are given as human symbols even where the study used another organism, and not in the table's order.

Genes (7): ATP5PF, F2, F3, F5, F7, F8, F9
Column: cancers-11-00222.nxml--Formula_ID
Caption: The physicochemical characterisation of different peptide-loaded NPs (F1–F9) (**Table 1**)  Different formulations of peptide-loaded NPs and corresponding identifiersF1F2F3F4F5F6F7F8F9

Paper: PMC6406988
